Paper: PMC3679079
Source: Rummagene, which extracts columns of genes from supplementary tables. Genes are given as human symbols even where the study used another organism, and not in the table's order.

Column: pone.0066229.s001.xlsx-Males-Table_S1_Differentially_expressed_transcripts_in_male_nonagenarians_compared_to_male_controls_p_0_05_fold_change_1_5_or_-1_5
Caption: genes are shown in Table 1, and all differentially expressed genes are listed in **Tables S1**  Differentially expressed transcripts in male nonagenarians compared to male controls. (XLSX)  Click here for additional data file
Genes (205): AAK1 ABLIM1 ACSL1 ADM AGAP1 ANKRD9 APOBEC3A AQP9 ARID4B ASGR2 ATF3 AVPI1 BACH2 BAG4 BCAS4 BCL11A BCL3 BCL6 BLK BTF3L4 BTG3 C5AR1 C9orf72 CCDC117 CCL3L1 CCL3L3 CCR6 CCR7 CD19 CD27 CD79A CD79B CD83 CDKN1A CMTR2 CNTNAP2 COBLL1 CSRNP1 CST7 CTLA4 CXCL16 CXCL8 CXCR4 CXCR5 CXXC5 DBNDD1 DDIT4 DENND2D DGKA DIDO1 DUSP2 DUSP5 DYRK2 DYSF E2F5 EEIG1 EGR1 ENC1 EPHX2 F2R FAM117B FAM13A FBXW7 FCER2 FCGBP FCGR1A FCMR FCRL2 FCRLA G0S2 GABARAPL1 GAPT GDPD5 GFI1 GIMAP4 GIMAP5 GIMAP8 GNG7 GNLY GRAP GZMH H1-0 H2AC19 HBEGF HERC5 HIF1A HLA-DOA HLA-DOB HLX HSPH1 IER2 IER3 IFI44 IFI6 IFIT3 IFITM3 IGLL1 IKZF1 IL1B IL6ST ITM2C ITPRIP ITPRIPL2 JCHAIN JUN JUNB KIR3DL2 KLHL3 LAG3 LAMA5 LDLRAP1 LEF1 LPAR5 LRRN3 LSP1 LTB MAF MAFB MAN1C1 MCOLN2 METRNL MKKS MT2A MTFP1 MXD1 MYBL1 MYC NACC2 NAMPT NBPF10 NBPF9 NELL2 NFIL3 NIBAN3 NLRP3 NR4A2 NUAK1 NUP42 OAS3 OASL OSBPL8 OSM OXNAD1 PDE7A PDGFRB PFKFB3 PPM1B PRAG1 PRDM1 PRMT2 PRSS23 PTGDS PTGS2 PTPRC RETREG1 RGS1 RHOB RORA RPL21 SCML1 SCO2 SELL SGK3 SH3KBP1 SIK1 SLC7A5 SLC7A6 SLFN13 SOCS3 SPATA13 SPN STAP1 STAT1 STK17B STK26 TCL1A TENT5C TGFBR3 TLR10 TMEM204 TMEM243 TNFAIP3 TNFAIP8 TRABD2A TRAF5 TRIB1 TRMT13 TSPAN13 TTC38 TXK TYMP UGGT1 VPREB3 VPS13C VPS35 WHAMM XAF1 ZBTB44 ZC3H12A ZNF217 ZNF302 ZNF573 ZNF671 ZNF683 ZSCAN18

Column: pone.0066229.s002.xlsx-Females-Table_S2_Differentially_expressed_transcripts_in_female_nonagenarians_compared_to_female_controls_p_0_05_fold_change_1_5_or_-1_5
Caption: in Table 1, and all differentially expressed genes are listed in Tables S1 and **S2**  Differentially expressed transcripts in female nonagenarians compared to female controls. (XLSX)  Click here for additional data file
Genes (284): ABLIM1 ACRBP ACSL1 ADM AGPAT4 ANKRD9 ANPEP APOBEC3A AQP9 ASGR2 ATF3 ATXN1 AVPI1 AXIN2 BACH2 BCAS4 BCL11A BCL3 BCL6 BEX2 BLK C12orf57 C5AR1 C9orf72 CA2 CAPZA1 CAVIN2 CCL3 CCL3L1 CCL3L3 CCR6 CCR7 CCZ1B CD19 CD24 CD27 CD69 CD7 CD79A CD79B CD83 CD86 CDKN1A CEACAM8 CELA1 CFP CLEC7A CNTNAP2 COBLL1 CPPED1 CREB5 CRISPLD2 CSRNP1 CST7 CTLA4 CTSG CXCL16 CXCL8 CXCR5 DBNDD1 DDIT4 DEFA1 DEFA1B DEFA3 DEFA4 DENND2D DGKA DIDO1 DMAC1 DPH5 DUSP2 DUSP5 DYRK2 DYSF EEIG1 EGR1 ELANE ENC1 EPHX2 F13A1 FAM117B FAM13A FAM171A1 FAS FBXW7 FCER2 FCGBP FCGR1A FCGR2A FCMR FCRL2 FCRLA FLNB FOSB FPR1 FTH1 G0S2 GABARAPL1 GALNT3 GASK1B GIMAP1 GIMAP5 GIMAP8 GNG11 GNG7 GP9 GRAP GSDMB GZMH H2AC19 H2BC21 HBEGF HIF1A HLA-DOA HLA-DOB HLA-DQA1 HLX HSPH1 IDS IER2 IER3 IFITM3 IGLL1 IL15 IL1B IL1R2 IL4R IL6ST IRAK3 IRF1 ITGA2B ITGB5 ITM2C ITPRIP ITPRIPL2 JCHAIN JHY JUN JUNB KLF4 KLHL3 KYNU LBH LCN2 LDLRAP1 LEF1 LEP LGALS3 LILRA3 LILRA5 LRRN3 LSP1 LTA LTB LTBP3 MAFB MAL MAN1C1 METRNL METTL13 MFGE8 MINDY1 MMD MMP9 MT2A MXD1 MYBL1 MYC NACC2 NAMPT NBPF8 NELL2 NFIL3 NLRP3 NR4A2 NRGN OASL OCIAD2 OLFM4 OSBPL8 OSM OXNAD1 PAQR8 PASK PCED1B PCYOX1 PDE7A PELI1 PFKFB3 PGGHG PGLYRP1 PHGDH PIK3AP1 PIK3IP1 PILRB PKIA PLAUR PLCG1 POU2AF1 PPBP PRAG1 PRDM1 PRMT2 PROK2 PRSS23 PTGDS PTGR2 PTGS1 PTGS2 PTPRC RETREG1 RGS1 RHBDL2 RHOB RNASE2 RNF144A RORA RPL10A RPLP0 S100A12 S100P SAMSN1 SCML1 SCO2 SELL SEPTIN5 SERPINE2 SESN1 SGK1 SIK1 SLC5A8 SLC7A6 SOCS3 SOD2 SPATA13 SPI1 SPTLC1 STAP1 STAT1 STK17B STMN3 STX11 SUSD3 TAOK1 TBC1D32 TBC1D4 TCEA3 TCL1A TENT5C TGFBR3 THBS1 TLR10 TMEM106A TMEM158 TMEM170B TMEM204 TNFAIP3 TNFAIP8 TPM2 TRABD2A TRAF5 TRAT1 TRIB1 TRIB2 TRMT13 TSPAN13 TUBB1 TXK TXNDC5 TYMP UBASH3A USP49 VEGFB VPREB3 VPS13C WSB2 YME1L1 ZC3H12A ZEB2 ZNF385A ZNF483 ZNF671 ZNF683 ZSCAN18
